Paper: PMC11460327 (part 2 of 4)
Source: Rummagene, which extracts columns of genes from supplementary tables. Genes are given as human symbols even where the study used another organism, and not in the table's order.

Column: pr4c00606_si_003.xlsx-4-ECMP4_TurboID-TIMP2; pr4c00606_si_003.xlsx-4-Unnamed_15
Genes (34): ACOT7 CCN2 CDK17 COASY COL12A1 COL1A1 DDB2 EIF2A F13A1 FHL1 GNL2 HBD LIG3 LRWD1 LTBP3 MMP2 NUDCD2 NUP43 PRNP PXN RBM6 RPA1 RSRC2 SAFB2 SMARCD1 SMC3 SNRNP70 SNRPD2 TES THBS1 TPM2 TTLL12 TUBB2A TUBB8

Column: pr4c00606_si_003.xlsx-4-Unnamed_20; pr4c00606_si_003.xlsx-4-Unnamed_21
Genes (25): ASPH CCN2 CEMIP2 COL12A1 EHD3 F13A1 FHL1 FLG2 KRT13 KRT4 KRT6B KRT74 MMP2 PCOLCE2 PRPS1 RAB10 RAB13 RBBP7 RING1 RPS20 S100A9 SF3A2 SRPK3 STIP1 THBS1

Column: pr4c00606_si_003.xlsx-5-Gene_Names
Genes (270): A2M AAMDC ACACA ACACB ACTA2 ACTB ACTC1 ACTG1 ACTN4 ADCY10 AFP AHNAK AHSG ALB ALDOA ANOS1 ANXA1 APLP2 APOC3 APOD ARFGAP1 ARGLU1 B2M C3 CAP1 CAVIN1 CBX3 CCAR2 CCN1 CCN2 CCT3 CCT4 CCT8 CDH2 CFI CFL1 CLTC COL12A1 COL2A1 COL7A1 CORO1C CPSF6 CSDE1 CSRP1 CSTF2 CTSB DBN1 DCD DDX3X DDX5 DKC1 DSTN EDC3 EEF1A1 EEF1D EEF1G EEF2 EFEMP1 EIF3CL EIF4A1 EIF4A2 EIF4G1 EIF4H EIF5A EIF5B ELAVL1 ENO1 EPC2 EPRS1 ERH ESM1 EZR F13A1 F2 FASN FHL1 FLNA FLNB FN1 FSTL1 FUBP1 FUS G3BP2 G6PD GAPDH GAS6 GDF15 GDI2 GSPT1 GSTP1 GTF2F2 H1-2 H1-4 H2BC1 H2BC12 HBD HBE1 HLA-A HNRNPA1 HNRNPA2B1 HNRNPA3 HNRNPC HNRNPD HNRNPF HNRNPH1 HNRNPH3 HNRNPK HNRNPL HNRNPM HNRNPU HSP90AA1 HSP90AB1 HSPA8 HSPE1 HSPH1 IDH1 IFI16 IGF2 IGF2BP1 IGF2BP2 IGFBP2 IGFBP7 ILF3 IMPDH2 ITIH2 JPT1 JPT2 KHSRP KPNA1 KPNA5 KRT1 KRT10 KRT14 KRT18 KRT2 KRT5 KRT77 KRT8 KRT9 LAMC2 LASP1 LGALS1 LMNA LOXL2 LTF LUC7L2 LUC7L3 MAGOH MAP1B MAPRE1 MATR3 MCCC1 MED15 MMP1 MMP14 MMP2 MRC2 MSN MYH9 NAA50 NCDN NHERF1 NONO NPM1 NRP1 NUCLEOLIN NUMA1 PABPC1 PAGE5 PARK7 PC PCBP1 PCBP2 PCBP3 PCCA PCOLCE2 PDLIM5 PDLIM7 PFKP PKM PLAT PLAU PLEC PPA1 PPIA PPP1R13B PRDX1 PRDX6 PRNP PRPF38B PRSS1 PRSS23 PSAP PTBP1 PZP RAB12 RACK1 RAN RBBP7 RBM14 RBM39 RBMX RBP4 RPL13 RPL15 RPL18 RPL19 RPL23A RPL36A RPL5 RPL6 RPS15 RPS2 RPS21 RPS27A RPS3 RPS3A RPSA2 RRBP1 RSL1D1 S100A11 SDF4 SEMA7A SEPTIN11 SERBP1 SERPINE1 SERPINF2 SFPQ SIPA1 SLC3A2 SNRPB SRRM1 SRRM2 SRSF11 SRSF2 SRSF3 STC1 STRAP SUB1 SUPT6H SUSD5 SYNCRIP TAGLN2 TCOF1 TCP1 TF TG TGM2 THBS1 THRAP3 TIMP2 TIPRL TLN1 TNFRSF10B TPI1 TPM3 TPR TRAP1 TRIP6 TUBA1B TUBA1C TUBA3C TUBA4A TUBB TUBB4B TUFM U2AF2 U2SURP VIM XIRP1

Column: pr4c00606_si_003.xlsx-6-Gene_Names
Genes (362): A2M AAMDC ACACA ACACB ACLY ACTA2 ACTB ACTBL2 ACTG1 ACTN4 ACTR3 AFP AHCY AHNAK AHSG ALB ALDOA ALDOC ANXA1 ANXA2 ANXA5 APLP2 APOA1 APOC3 APP ARL6IP4 ARPC1B ARSJ ATP5F1A ATP5F1B B2M BRD4 C19orf33 C3 CAP1 CAT CCN1 CCN2 CCT3 CCT4 CCT5 CCT7 CCT8 CD59 CDH2 CFI CFL1 CIMIP2C CKAP4 CLEC3A CLEC3B CLTC COL12A1 COL1A1 COL1A2 COL2A1 COL6A1 COL7A1 CORO1C CS CSRP1 CTSB DCD DDX17 DDX21 DDX3X DDX5 DES DHRS2 DHX9 DSC1 DSG1 DSP EEF1A1 EEF1G EEF2 EFEMP1 EIF2S3 EIF3A EIF3CL EIF4A1 EIF4A2 EIF4G1 EIF5A EIF5B ENO1 EPB41L3 EPRS1 EZR F13A1 F2 FABP5 FAM229B FASN FHL1 FLG2 FLNA FLNB FN1 FSCN1 FSTL1 FUS G6PD GALR2 GAPDH GAS6 GC GSTP1 H1-0 H1-2 H1-4 H2AX H2BC1 H2BC12 HBD HBE1 HECTD4 HNRNPA1 HNRNPA2B1 HNRNPA3 HNRNPC HNRNPD HNRNPF HNRNPH1 HNRNPK HNRNPL HNRNPM HNRNPR HNRNPU HRNR HSP90AA1 HSP90AB1 HSP90B1 HSPA1B HSPA5 HSPA8 HSPD1 HSPH1 IFI16 IGF2 IGFBP2 ILF3 IMPDH2 ITIH2 ITIH3 JUP KNG1 KPLCE KPRP KRT1 KRT10 KRT13 KRT14 KRT16 KRT17 KRT18 KRT19 KRT2 KRT20 KRT27 KRT3 KRT31 KRT33B KRT34 KRT36 KRT4 KRT5 KRT6A KRT6B KRT6C KRT72 KRT73 KRT75 KRT77 KRT78 KRT79 KRT8 KRT80 KRT81 KRT82 KRT84 KRT85 KRT86 KRT9 KRTAP13-2 LAMB3 LAMC2 LASP1 LCE1C LDHA LDHB LGALS1 LMNA LORICRIN LOXL2 LPP LRRC15 LTBP3 LTF LUC7L2 LUC7L3 MAP4K4 MAPK1IP1L MATR3 MCCC1 MDH2 MMP1 MMP14 MMP2 MRC2 MSN MYH9 NCEH1 NONO NOP2 NPM1 NUCLEOLIN NUMA1 OGN PA2G4 PABPC1 PC PCBP1 PCBP2 PCCA PCOLCE2 PDCD6IP PDHA2 PDLIM7 PGAM1 PGK1 PHB2 PKM PKP1 PLAA PLAT PLAU PLEC PPIA PPIE PRDX1 PRDX2 PRDX6 PRNP PRP4K PRPF38A PRPF38B PRSS1 PRSS23 PSAP PSMC1 PTBP1 PZP RACK1 RAN RBBP6 RBM14 RBM39 RBMX RBP4 RPL11 RPL13 RPL14 RPL15 RPL18 RPL18A RPL19 RPL23 RPL23A RPL24 RPL26 RPL27A RPL29 RPL3 RPL30 RPL4 RPL5 RPL6 RPLP0 RPS12 RPS14 RPS18 RPS2 RPS27A RPS3 RPS3A RPS4X RPS6 RPS8 RPSA2 RRBP1 S100A14 S100A8 S100A9 SDF4 SEMA7A SERPINA1 SERPINA3 SERPINB12 SERPINE1 SERPINF2 SF3B2 SFPQ SIPA1 SLC16A3 SLC25A3 SLC25A5 SLC25A6 SLC3A2 SLC7A5 SND1 SNRPD1 SON SPP2 SRRM1 SRRM2 SRSF1 SRSF11 SRSF2 SRSF3 STC1 SUB1 SUMO3 SUPT6H SYNCRIP TADA2B TAGLN2 TBC1D4 TCOF1 TCP1 TF TGM2 TGM3 THBS1 THRAP3 TIMP1 TIMP2 TKT TLN1 TNFRSF10B TOP1 TP53BP1 TPI1 TRIM28 TUBA1A TUBA1B TUBA1C TUBA4A TUBB TUBB4B TUFM U2SURP VDAC1 VIM VTN XRCC5 XRCC6 YBX1 YWHAQ YWHAZ ZCCHC17 ZNF207

Column: pr4c00606_si_003.xlsx-7-Protein
Genes (145): ACACB ACLY ACTC1 ACTN4 AHCY AHSG ALDOC ANOS1 ANXA1 ANXA2 APLP2 APOA1 ARFGAP1 ARPC1B ATP5F1A ATP5F1B CAP1 CCN1 CCN2 CCT8 CD59 CLTC COL12A1 CPSF6 CSRP1 DDX21 DDX3X DDX5 DHRS2 DHX9 DSTN EEF1G EEF2 EIF4A1 EIF4G1 EIF5A EIF5B ENO1 EPRS1 ERH ESM1 EZR F13A1 FASN FHL1 FLNA FLNB FN1 GC GDF15 GTF2F2 H2BC12 HNRNPD HNRNPF HNRNPL HNRNPR HSP90AA1 HSP90AB1 HSP90B1 HSPA1B HSPA5 HSPA8 HSPD1 ILF3 IMPDH2 KHSRP KRT13 KRT18 KRT33B KRT34 KRT36 KRT4 KRT6C KRT72 KRT73 KRT75 KRT79 KRT81 KRT84 KRT85 KRT86 KRT9 LAMC2 LDHA LOXL2 MAGOH MAP1B MDH2 MMP1 MMP14 MMP2 MSN MYH9 NCEH1 NHERF1 PABPC1 PCBP2 PCOLCE2 PDLIM7 PGK1 PKM PLAT PLAU PLEC PPIE PRNP RBM14 RBM39 RBMX RPL13 RPL14 RPL24 RPL6 RPLP0 RPS2 RPS21 RPS3 RPS3A RRBP1 S100A8 SEPTIN11 SERBP1 SERPINE1 SLC25A3 SLC25A5 SLC25A6 SRRM1 SRSF11 SRSF3 STRAP SUB1 SUPT6H SYNCRIP TCP1 THBS1 TKT TLN1 TPI1 TUBA1A TUBA1B TUBA3C VDAC1 XRCC5 XRCC6 YBX1

Column: pr4c00606_si_003.xlsx-7-ECMP_1
Genes (37): AHSG ALDOC ANOS1 ANXA1 APLP2 APOA1 ARPC1B CCN1 CCN2 CD59 COL12A1 CSRP1 DHRS2 ESM1 F13A1 FN1 GC GDF15 KRT34 LAMC2 LOXL2 MAGOH MMP1 MMP14 MMP2 NCEH1 NHERF1 PCOLCE2 PDLIM7 PLAT PLAU PPIE PRNP S100A8 SERPINE1 SUPT6H THBS1

Column: pr4c00606_si_003.xlsx-7-ECMP3
Genes (23): AHSG ALDOC ANXA1 APOA1 ARPC1B CCN1 CCN2 CD59 COL12A1 DHRS2 F13A1 FN1 GC LOXL2 MAGOH MMP1 MMP14 NCEH1 PCOLCE2 PPIE PRNP SUPT6H THBS1

Column: pr4c00606_si_003.xlsx-7-ECMP4
Genes (27): ALDOC ANOS1 APLP2 CCN1 CCN2 COL12A1 CSRP1 ESM1 F13A1 FN1 GC GDF15 KRT34 LAMC2 LOXL2 MAGOH MMP14 MMP2 NHERF1 PCOLCE2 PDLIM7 PLAT PLAU PRNP S100A8 SERPINE1 THBS1

Column: pr4c00606_si_003.xlsx-8-ECMP3_TIMP2-TurboID
Genes (41): ACACB ACTC1 AHSG CAP1 CCN1 CCN2 CCT8 CPSF6 DSTN EEF1G ERH F13A1 FASN FLNB FN1 GTF2F2 HNRNPD HNRNPF HSP90AA1 IMPDH2 KRT9 MAGOH MAP1B MMP1 MMP14 MSN PCBP2 PCOLCE2 PRNP RBM14 RPL13 RPL6 RPS3A SEPTIN11 STRAP SUPT6H SYNCRIP THBS1 TLN1 TUBA1B TUBA3C

Column: pr4c00606_si_003.xlsx-8-Unnamed_3
Genes (40): ACACB ACTC1 AHSG CAP1 CCN1 CCN2 CCT8 CPSF6 DSTN EEF1G ERH F13A1 FASN FLNB FN1 GTF2F2 HNRNPD HNRNPF HSP90AA1 IMPDH2 KRT9 MAGOH MAP1B MMP1 MMP14 MSN PCBP2 PCOLCE2 PRNP RBM14 RPL13 RPL6 RPS3A STRAP SUPT6H SYNCRIP THBS1 TLN1 TUBA1B TUBA3C

Column: pr4c00606_si_003.xlsx-8-Unnamed_8
Genes (80): ACLY ACTN4 AHCY ALDOC ANXA1 ANXA2 APOA1 ARPC1B ATP5F1A ATP5F1B CCN2 CCT8 CD59 CLTC COL12A1 DDX21 DDX3X DDX5 DHRS2 DHX9 EEF1G EEF2 EIF4A1 EIF4G1 ENO1 EZR F13A1 FASN FLNA FLNB GC HNRNPL HNRNPR HSP90AA1 HSP90AB1 HSP90B1 HSPA1B HSPA5 HSPA8 HSPD1 KRT13 KRT18 KRT4 KRT6C KRT79 KRT81 LDHA LOXL2 MDH2 MMP1 MMP14 MSN MYH9 NCEH1 PABPC1 PGK1 PKM PLEC PPIE RBM14 RBMX RPL13 RPL14 RPLP0 RPS2 RPS3 RPS3A SLC25A3 SLC25A5 SLC25A6 SYNCRIP TCP1 TKT TLN1 TPI1 TUBA1B VDAC1 XRCC5 XRCC6 YBX1

Column: pr4c00606_si_003.xlsx-8-Unnamed_9
Genes (81): ACLY ACTN4 AHCY ALDOC ANXA1 ANXA2 APOA1 ARPC1B ATP5F1A ATP5F1B CCN2 CCT8 CD59 CLTC COL12A1 DDX21 DDX3X DDX5 DHRS2 DHX9 EEF1G EEF2 EIF4A1 EIF4G1 ENO1 EZR F13A1 FASN FLNA FLNB GC H2AC4 HNRNPL HNRNPR HSP90AA1 HSP90AB1 HSP90B1 HSPA1B HSPA5 HSPA8 HSPD1 KRT13 KRT18 KRT4 KRT6C KRT79 KRT81 LDHA LOXL2 MDH2 MMP1 MMP14 MSN MYH9 NCEH1 PABPC1 PGK1 PKM PLEC PPIE RBM14 RBMX RPL13 RPL14 RPLP0 RPS2 RPS3 RPS3A SLC25A3 SLC25A5 SLC25A6 SYNCRIP TCP1 TKT TLN1 TPI1 TUBA1B VDAC1 XRCC5 XRCC6 YBX1

Column: pr4c00606_si_003.xlsx-8-ECMP4_TurboID-TIMP2; pr4c00606_si_003.xlsx-8-Unnamed_15
Genes (55): ANOS1 APLP2 ARFGAP1 CAP1 CCN1 CCN2 CCT8 COL12A1 DSTN EEF1G EIF5A EIF5B ENO1 ESM1 EZR F13A1 FHL1 FLNB FN1 GDF15 GTF2F2 H2BC12 HNRNPD HNRNPF ILF3 IMPDH2 KHSRP LAMC2 MAGOH MAP1B MMP14 MMP2 MSN MYH9 NHERF1 PCBP2 PCOLCE2 PDLIM7 PLAT PLAU PRNP RBM14 RBM39 RPS21 RPS3A RRBP1 SERBP1 SERPINE1 SRSF11 SRSF3 STRAP SUB1 TCP1 THBS1 TUBA1B

Column: pr4c00606_si_003.xlsx-8-Unnamed_20; pr4c00606_si_003.xlsx-8-Unnamed_21
Genes (34): ALDOC CCN2 CCT8 COL12A1 CSRP1 DDX5 EPRS1 EZR F13A1 GC HNRNPR KRT33B KRT34 KRT36 KRT72 KRT73 KRT75 KRT84 KRT85 KRT86 LDHA LOXL2 MMP2 PLAT RBMX RPL13 RPL14 RPL24 RPS2 RPS3A S100A8 SRRM1 SYNCRIP TUBA1A

Column: pr4c00606_si_004.xlsx-1-Gene_Names
Genes (288): A2M ACACA ACACB ACTA2 ACTB ACTC1 ACTG1 ADAM9 AFP AHNAK AHSG ALB ALDOA ANXA2 AP3D1 APOA1 APOB APOC3 APOH B2M BTF3 C3 C4A C9 CALR CCDC124 CCDC80 CCN1 CCN2 CD44 CFH CFI CFL1 CHID1 CHMP4B CLEC3B COL5A1 COL6A1 COMP CPN1 CPSF6 CRIM1 CST3 CTSZ DDX17 DDX21 DDX50 DHRS2 DOCK8 EEF1A1 EEF1B2 EEF2 EFEMP1 EIF4A1 EIF4A2 EIF4B EIF5A EIF5B ENO1 ENO2 F2 F5 F9 FBLN1 FBN1 FEN1 FLNA FMOD FN1 FSCN1 FSTL1 GAPDH GC GDF15 GSN H1-2 H1-4 H2AX H2AZ1 H2BC12 HBD HBE1 HDGF HGFAC HIC2 HMGB1 HMGB3 HNRNPA1 HNRNPA2B1 HNRNPA3 HNRNPC HNRNPD HNRNPH1 HNRNPK HNRNPR HNRNPU HNRNPUL2 HP1BP3 HSP90AA1 HSP90AB1 HSP90B1 HSPA1B HSPA5 HSPA8 HTRA1 IGFBP2 IGFBP6 IGFBP7 ILF3 ITIH2 ITIH3 KHDRBS1 KRT1 KRT10 KRT14 KRT16 KRT2 KRT5 KRT6B KRT77 KRT8 KRT9 LAMB3 LAMC1 LDHA LDHB LGALS1 LMNA LMNB1 LOXL2 LRRC59 LTBP1 LTBP3 LTF LUC7L2 LUC7L3 MACROH2A1 MAGEB2 MAP4 MCCC1 MIF MMP14 MMP2 MSN MST1 MYH9 MYL12B MYL9 NACA NACA2 NAT10 NIFK NME1 NONO NOP2 NPM1 NUCB1 NUCLEOLIN P4HB PA2G4 PAWR PC PCCA PCDH12 PDAP1 PDCD4 PDGFC PDIA5 PDIA6 PFN1 PGAM1 PGK1 PKM PLAT PLAU PLG POP1 POSTN PPA1 PPIA PPIL3 PRDX1 PRDX4 PRDX6 PRP4K PRPF38B PSMC1 PZP RAC2 RACK1 RAI14 RANGAP1 RBM15 RBM39 RBM8A RBMX RBP4 RCC1 RGN RGS5 RNASE4 RPL10 RPL12 RPL13 RPL13A RPL14 RPL15 RPL18 RPL22 RPL23A RPL30 RPL4 RPL5 RPL6 RPL7 RPL7A RPL8 RPS14 RPS15 RPS18 RPS24 RPS25 RPS26 RPS27A RPS3A RPS5 RPS6 RPS7 RPS8 RPSA2 RRBP1 RRP12 RSL1D1 SARNP SDF4 SERBP1 SERPINC1 SERPINE1 SERPINE2 SERPINF1 SERPINF2 SETDB2 SFPQ SHBG SLC16A3 SLC25A5 SON SPOCK1 SRP14 SRPK3 SRRM1 SRRM2 SRSF11 SRSF2 SRSF3 SSB STC1 SYNCRIP TCOF1 TEX10 TF TGM2 THBS1 THBS2 TIMP1 TIMP2 TNFRSF10B TNFRSF11B TOP1 TPI1 TUBA1B TUBB TUBB2A TUBB4B TUFM TXNDC5 U2AF1 U2AF2 U2SURP UBA1 UBAP2L UBE2NL UTP18 VIM VTN YBX1 YBX3 YWHAZ

Column: pr4c00606_si_004.xlsx-2-Gene_Names
Genes (204): A2M AAMDC ACTA2 ACTB ACTC1 ACTG1 AFP AHCY AHSG ALB ALDOA AMBP APOA1 APOC3 APP ARGLU1 ARL6IP4 B2M C3 C4A C5 C7 CALML5 CALR CANX CAP1 CASP14 CCN1 CCN2 CFI CFL1 CHIA CHID1 CLU COL4A2 COL6A1 DCD DKC1 DSC1 DSG1 DSP EEF1A1 EEF2 EFEMP1 EIF4A1 EIF5A EIF5B ENO1 F2 F9 FAM3C FBLN1 FBN1 FLG FLG2 FLNA FN1 FSCN1 G3BP1 GAPDH GC GDF15 GSN H1-0 H1-2 H1-4 H2BC12 HBD HBE1 HGFAC HNRNPA1 HNRNPA2B1 HNRNPH1 HNRNPK HNRNPM HNRNPU HRNR HSP90B1 HSPA5 HSPA8 HTRA1 IGFBP2 IGFBP7 ITIH1 ITIH2 ITIH4 JUP KNG1 KRT1 KRT10 KRT14 KRT15 KRT16 KRT17 KRT2 KRT27 KRT5 KRT6A KRT6B KRT73 KRT77 KRT78 KRT9 LAMB3 LAMC1 LDHA LDHB LGALS1 LMNA LOXL2 LTBP1 LTBP3 LTF LUC7L2 LUC7L3 LUM MCCC1 MMP1 MMP14 MMP2 MT1G MYH9 NICOL1 NONO NPM1 NRG1 NUCLEOLIN OGN P4HB PC PCCA PCDH12 PDGFC PDIA5 PKM PLAT PLAU PLG PPA1 PPIG PRDX1 PRDX2 PRDX6 PRP4K PRPF38A PRPF38B PRSS1 PSMD2 PZP RAC2 RARS1 RBM39 RGN RNPS1 RPL14 RPL29 RPL4 RPL6 RPS27A SCN2A SERPINA7 SERPINC1 SERPINE1 SERPINF1 SERPINF2 SERPINH1 SETDB2 SFPQ SHBG SNRPD1 SREK1 SRPX SRRM1 SRRM2 SRSF1 SRSF10 SRSF11 SRSF2 SRSF3 STC1 STC2 SUB1 SYTL4 TCOF1 TF TGM2 THBS1 THOC2 TIMP1 TIMP2 TNFRSF10B TOP1 TPT1 TSGA10 TUBA1B TUBB TUBB2A TUBB3 TUBB4B TXNDC5 U2SURP UBA1 VIM VTN

Column: pr4c00606_si_004.xlsx-3-Protein
Genes (100): A2M ACACA ACTC1 ALDOA B2M C3 C5 C7 CALML5 CALR CCN1 CCN2 CFL1 CHIA CHID1 COL5A1 COL6A1 CRIM1 DCD DOCK8 DSC1 EEF2 EFEMP1 EIF4A1 ENO1 F2 F9 FAM3C FBLN1 FBN1 FLG2 FSTL1 GAPDH GDF15 GSN H1-4 HBD HSP90B1 HSPA1B HSPA5 HSPA8 IGFBP7 ITIH4 JUP KRT14 KRT16 KRT17 KRT27 KRT5 KRT6B KRT73 LAMB3 LAMC1 LDHA LDHB LOXL2 LTBP1 LTBP3 LTF LUM MMP1 MMP2 MYH9 NONO NPM1 P4HB PC PDGFC PDIA5 PKM PRDX1 PRDX4 PRDX6 RAC2 RANGAP1 RPL13A RPS27A SDF4 SERPINA7 SERPINE2 SETDB2 SHBG SLC16A3 SREK1 SRPX STC2 TF THBS1 THBS2 TIMP1 TNFRSF10B TNFRSF11B TUBA1B TUBB TUBB2A TUBB3 TUBB4B TUFM U2SURP UBA1

Column: pr4c00606_si_004.xlsx-3-CRAPome_1
Genes (51): A2M B2M C3 C5 C7 CCN1 CCN2 CHIA CHID1 COL5A1 COL6A1 CRIM1 DOCK8 DSC1 EFEMP1 F2 F9 FAM3C FBLN1 FBN1 FSTL1 GDF15 GSN IGFBP7 ITIH4 LAMB3 LAMC1 LOXL2 LTBP1 LTBP3 LTF LUM MMP1 MMP2 PDGFC PDIA5 RAC2 SDF4 SERPINA7 SERPINE2 SETDB2 SHBG SLC16A3 SRPX STC2 TF THBS1 THBS2 TIMP1 TNFRSF10B TNFRSF11B

Column: pr4c00606_si_004.xlsx-4-ECMP9_TurboID-TIMP2; pr4c00606_si_004.xlsx-4-Unnamed_3
Genes (12): ACACA ACTC1 CCN1 COL5A1 FSTL1 HSPA5 LTBP3 MMP2 TNFRSF10B TNFRSF11B TUBB2A U2SURP

Column: pr4c00606_si_004.xlsx-4-Unnamed_8; pr4c00606_si_004.xlsx-4-Unnamed_9
Genes (22): C3 CCN2 CHIA CHID1 COL6A1 EFEMP1 FAM3C GDF15 H1-4 HBD LAMB3 LTBP1 MMP2 PC PDIA5 SETDB2 SREK1 SRPX STC2 TF THBS1 TUBB3

Column: pr4c00606_si_004.xlsx-4-ECMP10_TIMP2-TurboID
Genes (30): CALR CCN1 CRIM1 DOCK8 HSP90B1 HSPA1B HSPA5 HSPA8 KRT14 KRT16 KRT5 KRT6B LAMC1 LOXL2 LTBP1 LTBP3 MMP2 P4HB PDGFC PRDX4 RAC2 RANGAP1 RPL13A SDF4 SERPINE2 SLC16A3 THBS2 TNFRSF10B TUFM UBA1

Column: pr4c00606_si_004.xlsx-4-Unnamed_15
Genes (31): CALR CCN1 CRIM1 DOCK8 H2AC4 HSP90B1 HSPA1B HSPA5 HSPA8 KRT14 KRT16 KRT5 KRT6B LAMC1 LOXL2 LTBP1 LTBP3 MMP2 P4HB PDGFC PRDX4 RAC2 RANGAP1 RPL13A SDF4 SERPINE2 SLC16A3 THBS2 TNFRSF10B TUFM UBA1

Column: pr4c00606_si_004.xlsx-4-Unnamed_20; pr4c00606_si_004.xlsx-4-Unnamed_21
Genes (66): A2M ACTC1 ALDOA B2M C3 C5 C7 CALML5 CCN1 CCN2 CFL1 CHIA DCD DSC1 EEF2 EFEMP1 EIF4A1 ENO1 F2 F9 FBLN1 FBN1 FLG2 GAPDH GDF15 GSN H1-4 HSP90B1 HSPA5 HSPA8 IGFBP7 ITIH4 JUP KRT17 KRT27 KRT73 LDHA LDHB LOXL2 LTBP1 LTBP3 LTF LUM MMP1 MMP2 MYH9 NONO NPM1 P4HB PDGFC PKM PRDX1 PRDX6 RAC2 RPS27A SERPINA7 SETDB2 SHBG STC2 TF THBS1 TIMP1 TUBA1B TUBB TUBB4B UBA1

Column: pr4c00606_si_004.xlsx-5-Protein
Genes (198): A2M AAMDC ACACA ACTA2 ACTB ACTC1 AFP AHNAK AHSG ALDOA ANXA1 ARF4 B2M C19orf33 C3 C5 C7 CALML5 CALR CCN1 CCN2 CFL1 CHIA CHID1 COL5A1 COL6A1 CRIM1 CTSB CTSC CTSD DCD DDX17 DDX39B DDX3X DDX46 DDX5 DHX9 DOCK8 DSC1 EEF2 EFEMP1 EIF4A1 EIF4A2 EIF5A ENO1 F2 F9 FAM3C FASN FAU FBL FBLN1 FBN1 FLG2 FSTL1 FUBP1 FUS GAPDH GC GDF15 GSN H1-2 H1-4 HBD HNRNPA0 HNRNPA1 HNRNPA2B1 HNRNPA3 HNRNPC HNRNPD HNRNPF HNRNPH1 HNRNPK HNRNPL HNRNPM HNRNPU HRNR HSP90AA1 HSP90AB1 HSP90B1 HSPA1B HSPA5 HSPA8 IGFBP7 ILF3 ITIH4 JUP KHDRBS1 KHSRP KRT14 KRT16 KRT17 KRT27 KRT31 KRT5 KRT6B KRT72 KRT73 KRT75 KRT82 KRT83 KRT85 LAMB3 LAMC1 LASP1 LDHA LDHB LGALS1 LMNA LOXL2 LTBP1 LTBP3 LTF LUM MAPK1IP1L MATR3 MMP1 MMP2 MYH9 NICOL1 NONO NPM1 NUCLEOLIN P4HB PABPC1 PC PCBP1 PCBP2 PCBP3 PDGFC PDIA5 PHF2 PKM PLEC PPIL3 PRDX1 PRDX4 PRDX6 PSMD2 PTBP1 RAC2 RAN RANGAP1 RBBP6 RBM14 RBMX RCC1 RPL13 RPL13A RPL15 RPL18 RPL23A RPL27A RPL7 RPS27A RPS8 RRBP1 S100A7 S100A8 S100A9 SDF4 SERPINA7 SERPINE2 SETDB2 SF3B4 SFPQ SHBG SLC16A3 SNRPB SNRPC SREK1 SRPK3 SRPX SRSF3 STC2 TF TGM2 THBS1 THBS2 TIMP1 TNFRSF10B TNFRSF11B TNFRSF1B TPM3 TRIM28 TUBA1B TUBB TUBB2A TUBB3 TUBB4B TUFM U2SURP UBA1 VIM XRCC5 XRCC6 YWHAQ YWHAZ

Column: pr4c00606_si_004.xlsx-5-CRAPome_1
Genes (71): A2M AAMDC AFP AHSG ANXA1 B2M C19orf33 C3 C5 C7 CCN1 CCN2 CHIA CHID1 COL5A1 COL6A1 CRIM1 CTSB CTSC CTSD DOCK8 DSC1 EFEMP1 F2 F9 FAM3C FBLN1 FBN1 FSTL1 GC GDF15 GSN IGFBP7 ITIH4 KRT82 LAMB3 LAMC1 LASP1 LGALS1 LOXL2 LTBP1 LTBP3 LTF LUM MMP1 MMP2 NICOL1 PDGFC PDIA5 PHF2 PPIL3 RAC2 S100A7 S100A8 SDF4 SERPINA7 SERPINE2 SETDB2 SHBG SLC16A3 SRPK3 SRPX STC2 TF TGM2 THBS1 THBS2 TIMP1 TNFRSF10B TNFRSF11B TNFRSF1B

Column: pr4c00606_si_004.xlsx-5-Count_of_Protein
Genes (17): C3 CCN1 CCN2 CHIA EFEMP1 GDF15 LOXL2 LTBP1 LTBP3 MMP2 PDGFC RAC2 SETDB2 STC2 TF THBS1 TNFRSF10B

Column: pr4c00606_si_005.xlsx-Sheet1-Summary_of_all_HT1080_data
Genes (357): A2M AAMDC ACACA ACACB ACLY ACOT7 ACTA2 ACTB ACTC1 ACTG1 ACTN4 AFP AHCY AHNAK AHSG AIP ALDOA ALDOC ANOS1 ANXA1 ANXA2 APLP2 APOA1 ARF4 ARFGAP1 ARPC1B ASPH ATP5F1A ATP5F1B B2M BOP1 C19orf33 C3 C5 C7 CALML5 CALR CAP1 CCN1 CCN2 CCT8 CD59 CDK17 CEMIP2 CFI CFL1 CHIA CHID1 CIMAP3 CLK3 CLTC COASY COL12A1 COL1A1 COL5A1 COL6A1 COL7A1 CPSF6 CRIM1 CSRP1 CTSB CTSC CTSD DCD DDB2 DDX17 DDX21 DDX39B DDX3X DDX46 DDX5 DHRS2 DHX9 DOCK8 DSC1 DSTN EEF1G EEF2 EFEMP1 EHD3 EIF2A EIF4A1 EIF4A2 EIF4G1 EIF5A EIF5B ENO1 EPRS1 ERH ESM1 EZR F13A1 F2 F9 FAM3C FASN FAU FBL FBLN1 FBN1 FHL1 FHOD1 FIP1L1 FLG2 FLNA FLNB FN1 FSTL1 FUBP1 FUS GAPDH GC GDF15 GNL2 GSN GTF2F2 H1-2 H1-4 H2BC1 H2BC12 HBD HMGB1 HNRNPA0 HNRNPA1 HNRNPA2B1 HNRNPA3 HNRNPC HNRNPCL3 HNRNPD HNRNPF HNRNPH1 HNRNPK HNRNPL HNRNPM HNRNPR HNRNPU HRNR HSP90AA1 HSP90AB1 HSP90B1 HSPA1B HSPA5 HSPA8 HSPD1 IGF2BP3 IGFBP7 ILF3 IMPDH2 ITIH4 JUP KHDRBS1 KHSRP KRT13 KRT14 KRT16 KRT17 KRT18 KRT27 KRT31 KRT33B KRT34 KRT36 KRT4 KRT5 KRT6A KRT6B KRT6C KRT72 KRT73 KRT74 KRT75 KRT79 KRT81 KRT82 KRT83 KRT84 KRT85 KRT86 KRT9 LAMB3 LAMC1 LAMC2 LASP1 LDHA LDHB LGALS1 LIG3 LMNA LOXL2 LRWD1 LTBP1 LTBP3 LTF LUM MAGOH MAP1B MAP4K4 MAPK1IP1L MATR3 MDH2 MMP1 MMP14 MMP2 MSN MYH9 NCEH1 NHERF1 NICOL1 NKRF NONO NPM1 NUCLEOLIN NUDCD2 NUP43 P4HB PABPC1 PC PCBP1 PCBP2 PCBP3 PCOLCE2 PDCD5 PDGFC PDIA5 PDLIM7 PGK1 PHF2 PKM PLAT PLAU PLEC PPIE PPIL3 PRDX1 PRDX4 PRDX6 PRNP PRPS1 PSAP PSMD2 PTBP1 PXN RAB10 RAB13 RAC2 RAN RANGAP1 RB1 RBBP6 RBBP7 RBM14 RBM39 RBM6 RBMX RCC1 RING1 RNF103 RPA1 RPL13 RPL13A RPL14 RPL15 RPL18 RPL23A RPL24 RPL27A RPL6 RPL7 RPLP0 RPS2 RPS20 RPS21 RPS27A RPS3 RPS3A RPS8 RRBP1 RSRC2 RTL9 S100A7 S100A8 S100A9 SAFB2 SDF4 SEPTIN11 SERBP1 SERPINA7 SERPINE1 SERPINE2 SETDB2 SF3A2 SF3B4 SFPQ SHBG SLC16A3 SLC25A3 SLC25A5 SLC25A6 SMARCD1 SMC3 SNRNP70 SNRPB SNRPC SNRPD2 SREK1 SRPK3 SRPX SRRM1 SRSF11 SRSF3 STC2 STIP1 STRAP SUB1 SUPT6H SYNCRIP SYTL4 TCOF1 TCP1 TES TF TGM2 THBS1 THBS2 TIMP1 TKT TLN1 TNFRSF10B TNFRSF11B TNFRSF1B TPI1 TPM2 TPM3 TRIM28 TSR1 TTLL12 TUBA1A TUBA1B TUBA3C TUBB TUBB2A TUBB3 TUBB4B TUBB8 TUFM U2SURP UBA1 VDAC1 VIM WRNIP1 XRCC5 XRCC6 YBX1 YLPM1 YWHAQ YWHAZ ZCCHC17

Column: pr4c00606_si_005.xlsx-Sheet1-Candidate_Proximal_Interactors
Genes (128): A2M AAMDC AFP AHSG AIP ALDOC ANOS1 ANXA1 APLP2 APOA1 ARPC1B ASPH B2M BOP1 C19orf33 C3 C5 C7 CCN1 CCN2 CD59 CEMIP2 CFI CHIA CHID1 CIMAP3 CLK3 COASY COL12A1 COL1A1 COL5A1 COL6A1 COL7A1 CRIM1 CSRP1 CTSB CTSC CTSD DDB2 DHRS2 DOCK8 DSC1 EFEMP1 EHD3 EIF2A ESM1 F13A1 F2 F9 FAM3C FBLN1 FBN1 FHOD1 FN1 FSTL1 GC GDF15 GSN IGFBP7 ITIH4 KRT34 KRT82 LAMB3 LAMC1 LAMC2 LASP1 LGALS1 LOXL2 LRWD1 LTBP1 LTBP3 LTF LUM MAGOH MAP4K4 MMP1 MMP14 MMP2 NCEH1 NHERF1 NICOL1 NUDCD2 NUP43 PCOLCE2 PDGFC PDIA5 PDLIM7 PHF2 PLAT PLAU PPIE PPIL3 PRNP PSAP PXN RAC2 RB1 RBM6 RING1 RNF103 RSRC2 RTL9 S100A7 S100A8 SDF4 SERPINA7 SERPINE1 SERPINE2 SETDB2 SHBG SLC16A3 SMARCD1 SRPK3 SRPX STC2 SUPT6H SYTL4 TES TF TGM2 THBS1 THBS2 TIMP1 TNFRSF10B TNFRSF11B TNFRSF1B TTLL12 ZCCHC17

Column: pr4c00606_si_005.xlsx-Sheet1-Unnamed_13
Genes (27): AHSG C3 CCN1 CCN2 CHID1 COL12A1 COL1A1 F13A1 FN1 GC GDF15 LOXL2 LTBP1 LTBP3 MMP1 MMP14 MMP2 PCOLCE2 PDGFC PLAT PLAU PRNP SERPINE1 SHBG THBS1 TNFRSF10B TNFRSF11B

Column: pr4c00606_si_005.xlsx-Sheet1-CRAPome_hits
Genes (229): ACACA ACACB ACLY ACOT7 ACTA2 ACTB ACTC1 ACTG1 ACTN4 AHCY AHNAK ALDOA ANXA2 ARF4 ARFGAP1 ATP5F1A ATP5F1B CALML5 CALR CAP1 CCT8 CDK17 CFL1 CLTC CPSF6 DCD DDX17 DDX21 DDX39B DDX3X DDX46 DDX5 DHX9 DSTN EEF1G EEF2 EIF4A1 EIF4A2 EIF4G1 EIF5A EIF5B ENO1 EPRS1 ERH EZR FASN FAU FBL FHL1 FIP1L1 FLG2 FLNA FLNB FUBP1 FUS GAPDH GNL2 GTF2F2 H1-2 H1-4 H2BC1 H2BC12 HBD HMGB1 HNRNPA0 HNRNPA1 HNRNPA2B1 HNRNPA3 HNRNPC HNRNPCL3 HNRNPD HNRNPF HNRNPH1 HNRNPK HNRNPL HNRNPM HNRNPR HNRNPU HRNR HSP90AA1 HSP90AB1 HSP90B1 HSPA1B HSPA5 HSPA8 HSPD1 IGF2BP3 ILF3 IMPDH2 JUP KHDRBS1 KHSRP KRT13 KRT14 KRT16 KRT17 KRT18 KRT27 KRT31 KRT33B KRT36 KRT4 KRT5 KRT6A KRT6B KRT6C KRT72 KRT73 KRT74 KRT75 KRT79 KRT81 KRT83 KRT84 KRT85 KRT86 KRT9 LDHA LDHB LIG3 LMNA MAP1B MAPK1IP1L MATR3 MDH2 MSN MYH9 NKRF NONO NPM1 NUCLEOLIN P4HB PABPC1 PC PCBP1 PCBP2 PCBP3 PDCD5 PGK1 PKM PLEC PRDX1 PRDX4 PRDX6 PRPS1 PSMD2 PTBP1 RAB10 RAB13 RAN RANGAP1 RBBP6 RBBP7 RBM14 RBM39 RBMX RCC1 RPA1 RPL13 RPL13A RPL14 RPL15 RPL18 RPL23A RPL24 RPL27A RPL6 RPL7 RPLP0 RPS2 RPS20 RPS21 RPS27A RPS3 RPS3A RPS8 RRBP1 S100A9 SAFB2 SEPTIN11 SERBP1 SF3A2 SF3B4 SFPQ SLC25A3 SLC25A5 SLC25A6 SMC3 SNRNP70 SNRPB SNRPC SNRPD2 SREK1 SRRM1 SRSF11 SRSF3 STIP1 STRAP SUB1 SYNCRIP TCOF1 TCP1 TKT TLN1 TPI1 TPM2 TPM3 TRIM28 TSR1 TUBA1A TUBA1B TUBA3C TUBB TUBB2A TUBB3 TUBB4B TUBB8 TUFM U2SURP UBA1 VDAC1 VIM WRNIP1 XRCC5 XRCC6 YBX1 YLPM1 YWHAQ YWHAZ

Column: pr4c00606_si_005.xlsx-Sheet1-Unnamed_21
Genes (47): ACTC1 CALR CCT8 CFL1 DDX17 DDX5 EEF1G EEF2 EIF4A1 EIF5A ENO1 EZR FASN FHL1 FLNA FLNB HBD HNRNPD HNRNPF HNRNPU HSP90AA1 HSP90AB1 HSP90B1 HSPA5 HSPA8 KRT6B LDHA MSN MYH9 NONO NPM1 NUCLEOLIN P4HB PCBP2 PRDX1 PRDX6 RBM14 RBMX RPL13 RPS27A RPS3A SRSF3 SYNCRIP TUBA1B TUBB TUBB2A TUBB4B

Column: pr4c00606_si_006.xlsx-1-Hits
Genes (65): ACIN1 ADAMTSL1 ANXA1 ANXA2 ANXA5 BCLAF1 CALR CBX3 CCN1 COL10A1 COL1A1 COL1A2 DEK DPYSL5 F13A1 H1-2 H2AX H3C1 H4C1 HDGFL2 HMGA1 HMGA2 HNRNPC HSP90AB1 KRT81 LDHA MMP1 MMP14 MMP3 MYL12B NOLC1 NPM1 NUCKS1 NUCLEOLIN PSG4 PTMS RPL10 RPL13 RPL14 RPL15 RPL22 RPL31 RPL32 RPL36 RPL36A RPL6 RPLP2 RPS3A RPS6 RPS7 RPS9 SNRNP70 SNRPD2 SRSF1 SRSF2 SRSF3 SRSF6 SRSF7 STMN1 SUB1 THRAP3 TIMP2 TNFAIP6 TRA2B U2AF1

Column: pr4c00606_si_006.xlsx-1-Unnamed_1
Genes (69): ABI3BP ARF4 ARHGAP40 AZGP1 CAP1 COL12A1 COL16A1 COL1A1 COL1A2 COL2A1 COL3A1 COL5A1 COL5A2 CXCL3 DSG1 DSP EDC3 EEF1A1 F13A1 FLNA G3BP1 GGH GNAI2 GREM1 HNRNPA1 HNRNPL ILF3 ITIH2 JUP KPRP KRT1 KRT10 KRT14 KRT16 KRT17 KRT4 KRT5 KRT6A KRT6B KRT9 LARP7 LGALS7 MAGOHB MAP4 MMP1 MMP12 MMP3 MRC2 PCBP2 PCOLCE2 PRDX1 PSG4 PSMC4 PSMC5 RASGRP1 RPS18 S100A7 S100A8 S100A9 SERBP1 SERPINB3 SERPINE1 SNRNP200 SOD2 SYTL4 TFPI2 TIMP2 TNFAIP6 VARS1

Column: pr4c00606_si_006.xlsx-1-Unnamed_3
Genes (12): COL10A1 COL16A1 COL1A1 COL1A2 COL2A1 COL3A1 ESM1 F13A1 MMP2 MYLK SNRPD2 TIMP2

Column: pr4c00606_si_006.xlsx-1-Unnamed_4
Genes (86): ABI3BP ACSL3 ACTB ACTC1 ARF4 ARHGAP40 CALD1 CCL20 CCT2 CLIC1 CLIC2 COL12A1 COL16A1 COL1A1 COL1A2 COL2A1 COL3A1 COL5A1 COL5A2 CORO1C CXCL3 DYNC1H1 EEF1A1 EEF1G EEF2 EFTUD2 EHD3 ERO1A EXOSC10 F13A1 FBN2 FHL2 FLNA GART GFPT1 GNA11 GNAI2 GREM1 GSTM3 ILF3 KIF23 KPRP KRT1 KRT9 LARP7 LGALS1 LGALS7 MAGOHB MMP12 MMP2 MRC2 MT1G MYH9 PABPC1 PCBP2 PCOLCE2 PFKL PFN1 PKM PLEK PSMC2 PSMC5 RAB3B RASGRP1 RECQL RPL9 RPN2 RPS18 RPS20 S100A7 SERBP1 SNRNP200 SRPRA STK25 SYTL4 TCP1 TFPI2 TGFBI TIMP2 TNFAIP6 TRIM23 TUBA1B TUBA1C TUBB TUBB4B VARS1

Column: pr4c00606_si_006.xlsx-1-Summarized_Hits; pr4c00606_si_006.xlsx-1-Unnamed_12
Genes (171): ABI3BP ACIN1 ACSL3 ACTB ACTC1 ADAMTSL1 ANXA1 ANXA2 ANXA5 ARF4 ARHGAP40 AZGP1 BCLAF1 CALD1 CALR CAP1 CBX3 CCL20 CCN1 CCT2 CLIC1 COL10A1 COL12A1 COL16A1 COL1A1 COL1A2 COL2A1 COL3A1 COL5A1 COL5A2 CORO1C CXCL3 DEK DSG1 DSP DYNC1H1 EDC3 EEF1A1 EEF1G EEF2 EFTUD2 EHD3 ERO1A ESM1 EXOSC10 F13A1 FBN2 FHL2 FLNA G3BP1 GART GFPT1 GGH GNA11 GNAI2 GREM1 GSTM3 H1-2 H2AX H4C1 HDGFL2 HMGA1 HMGA2 HNRNPA1 HNRNPC HNRNPL HSP90AB1 ILF3 ITIH2 JUP KIF23 KPRP KRT1 KRT10 KRT14 KRT16 KRT17 KRT4 KRT5 KRT6A KRT6B KRT81 KRT9 LARP7 LDHA LGALS1 LGALS7 MAGOHB MAP4 MMP1 MMP12 MMP14 MMP2 MMP3 MRC2 MT1G MYH9 MYL12B NOLC1 NPM1 NUCKS1 NUCLEOLIN PABPC1 PCBP2 PCOLCE2 PFKL PFN1 PKM PLEK PRDX1 PSG4 PSMC2 PSMC4 PSMC5 PTMS RAB3B RASGRP1 RECQL RPL10 RPL13 RPL14 RPL15 RPL22 RPL31 RPL32 RPL36 RPL36A RPL6 RPL9 RPLP2 RPN2 RPS18 RPS20 RPS3A RPS6 RPS7 RPS9 S100A7 S100A8 S100A9 SERBP1 SERPINB3 SERPINE1 SNRNP200 SNRNP70 SNRPD2 SOD2 SRPRA SRSF1 SRSF2 SRSF3 SRSF6 SRSF7 STK25 STMN1 SUB1 SYTL4 TCP1 TFPI2 TGFBI THRAP3 TIMP2 TNFAIP6 TRA2B TRIM23 TUBA1B TUBA1C TUBB TUBB4B U2AF1 VARS1

Column: pr4c00606_si_006.xlsx-2-Ensembl_Gene_ID
Genes (210): ACIN1 ACTB ADAMTSL1 AFP AHNAK AHSG ALB ANP32A ANXA1 ANXA2 ANXA5 APLP2 APOC3 ARGLU1 ARL6IP4 ATP5MC3 ATP7B BCLAF1 BGN C11orf58 C1orf35 C3 CALR CAP1 CBX3 CCN1 CCT3 CCT8 CDC37 COL10A1 COL12A1 COL16A1 COL1A1 COL1A2 COL2A1 COL3A1 COL5A1 COL5A2 CORO1C CXCL3 CXCL5 DEK DPYSL5 EEF1A1 EEF2 EIF3CL EIF3J EIF4B EIF5B EPB41L3 ESM1 F13A1 FAM133A FBN2 FGA FGB FLNA FN1 FSCN1 G6PD GAPDH H1-0 H1-2 H1-4 H1-5 H2AX H2BC1 HBD HDGFL2 HLA-B HMGA1 HMGA2 HNRNPA1 HNRNPA2B1 HNRNPA3 HNRNPC HNRNPK HSP90AA1 HSP90AB1 HSP90B1 HSPA5 HSPA9 HSPH1 IFI16 IGF2 IGFBP2 IL6 ILF3 INHBA INS-IGF2 IRAK2 ITIH2 KRT1 KRT10 KRT14 KRT2 KRT81 KRT9 LASP1 LGALS1 LTBP1 LTF LUC7L2 LUC7L3 MAGOHB MAP1B MAP4 MARCHF10 MCCC1 MMP1 MMP12 MMP14 MMP2 MMP3 MRC2 MYH9 MYL12B MYLK NOLC1 NPM1 NUCKS1 NUCLEOLIN P4HB PC PCCA PCDHGA4 PKM PLA2G2D PLOD2 PPIA PPIB PPIG PRNP PRPF38B PRPF40A PSAP PSG4 PTGES3 PTMS RBM39 RBP4 RNPS1 RPL10 RPL13 RPL14 RPL15 RPL17 RPL18 RPL22 RPL29 RPL31 RPL32 RPL35 RPL36 RPL36A RPL4 RPL5 RPL6 RPLP0 RPLP2 RPS13 RPS3A RPS6 RPS7 RPS8 RRBP1 RTN4 S100A11 SAFB2 SDE2 SERBP1 SERPINB2 SFPQ SLC25A5 SLC34A3 SNRNP70 SNRPD2 SRRM1 SRRM2 SRSF1 SRSF10 SRSF11 SRSF2 SRSF3 SRSF6 SRSF7 STMN1 SUB1 TAGLN2 TCOF1 TF TFPI2 TGFBI THBS1 THRAP3 TIMP2 TMOD2 TNFAIP6 TNIP2 TOP1 TPI1 TRA2B TUBA1B TUBB4B U2AF1 U2AF2 U2SURP VIM ZCCHC17 ZRANB2

Column: pr4c00606_si_006.xlsx-2-Gene_Symbol
Genes (226): ACACA ACIN1 ACTB ADAMTSL1 AFP AHNAK AHSG ALB ANP32A ANXA1 ANXA2 ANXA5 APLP2 APOC3 ARGLU1 ARL6IP4 ATP5MC3 ATP7B B2M BCLAF1 BGN C1orf35 C2 C3 C4A CALR CAP1 CBX3 CCN1 CCT3 CCT8 CDC37 COL10A1 COL12A1 COL16A1 COL1A1 COL1A2 COL2A1 COL3A1 COL5A1 COL5A2 CORO1C CTSB CXCL3 CXCL5 DEK DPYSL5 EEF1A1 EEF1B2 EEF1D EEF2 EIF3CL EIF3J EIF4B EIF5B EPB41L3 ESM1 F13A1 FAM133A FBN2 FGA FGB FLNA FN1 FSCN1 G6PD GAPDH GREM1 H1-0 H1-2 H1-4 H1-5 H2AX H2BC1 HBD HDGFL2 HLA-B HMGA1 HMGA2 HNRNPA1 HNRNPA2B1 HNRNPA3 HNRNPC HNRNPK HNRNPR HSP90AA1 HSP90AB1 HSP90B1 HSPA1B HSPA5 HSPA9 HSPH1 IFI16 IGF2 IGFBP2 IL6 ILF3 INHBA INS-IGF2 IRAK2 ITIH2 KRT1 KRT10 KRT14 KRT2 KRT31 KRT81 KRT9 LASP1 LDHA LGALS1 LTBP1 LTF LUC7L2 LUC7L3 MAGOHB MAP1B MAP4 MARCHF10 MCCC1 MDN1 MMP1 MMP12 MMP14 MMP2 MMP3 MRC2 MYH9 MYL12B MYLK NOLC1 NPM1 NUCKS1 NUCLEOLIN P4HB PC PCCA PCDHGA4 PKM PLA2G2D PLOD2 PPIA PPIB PPIG PRNP PRPF38B PRPF40A PSAP PSG4 PTGES3 PTMS RBM39 RBP4 RCC2 RNPS1 RPL10 RPL13 RPL14 RPL15 RPL17 RPL18 RPL22 RPL29 RPL31 RPL32 RPL35 RPL36 RPL36A RPL4 RPL5 RPL6 RPLP0 RPLP2 RPS13 RPS3A RPS6 RPS7 RPS8 RPS9 RRBP1 RTN4 S100A11 SAFB2 SDE2 SERBP1 SERPINB2 SFPQ SLC25A5 SLC34A3 SNRNP70 SNRPD2 SRRM1 SRRM2 SRSF1 SRSF10 SRSF11 SRSF2 SRSF3 SRSF6 SRSF7 STMN1 SUB1 SYNRG TAF15 TAGLN2 TCOF1 TF TFPI2 TGFBI THBS1 THRAP3 TIMP2 TMOD2 TNFAIP6 TNIP2 TOP1 TPI1 TRA2B TUBA1B TUBB4B U2AF1 U2AF2 U2SURP VIM ZCCHC17 ZRANB2
